Paper: PMC6367716 (part 19 of 23)
Gene lists read by software from the paper's tables and supplementary files (Rummagene). Names were converted to human gene symbols, whatever the organism studied; row order is not kept.

Column: NIHMS1516330-supplement-8.xlsx-TvP_-_WNT1-Unnamed_0
Caption: anatomic sites, utilizing differential gene expression analysis (Figure 5; Experimental Procedures; Tables S5 and **S6**)
Genes (957): AACS, AAMP, ABCE1, ABCF1, ABI3BP, ABRACL, ACADVL, ACAP3, ACTB, ACTG1, ADAM15, ADIPOR1, ADK, ADM, ADNP, ADRB2, AFDN, AGR3, AHNAK, AHNAK2, AKAP1, AKAP12, AKR1B10, ALCAM, ALDH3A2, ALKBH5, ALOX5AP, ANAPC16, ANGPTL2, ANKRD35, ANXA1, ANXA11, ANXA4, AP1S1, AP2B1, APCDD1, APH1A, APOD, APOE, APP, AQP3, AREG, ARF1, ARF5, ARF6, ARFGAP2, ARHGDIA, ARHGEF26, ARID4B, ARID5B, ARL2BP, ARL4D, ARL6IP4, ARL6IP5, ARRDC3, ASXL1, ATAD1, ATF4, ATG2A, ATL2, ATP1A1, ATP5F1E, ATP5ME, ATP5MF, ATP5MJ, ATP5MK, ATP6AP2, ATRAID, AVPI1, B2M, B3GNT5, BAIAP2, BARX2, BBC3, BCAM, BCL2L12, BCL6, BCL7B, BIRC3, BLCAP, BMAL1, BMPR2, BRIX1, BSG, BST2, BTG1, BTG2, BUB3, BUD23, C11orf58, C12orf75, C19orf53, C1R, C4orf46, C6orf132, C6orf62, C8orf33, C8orf82, CALCOCO1, CALD1, CALM1, CALML3, CALML5, CAPG, CAPN1, CAPN3, CAPNS2, CARS1, CAST, CAV1, CAV2, CAVIN1, CAVIN2, CBX3, CBY1, CCDC3, CCDC51, CCL2, CCL20, CCL27, CCN1, CCN2, CCNI, CCNL1, CCT7, CD151, CD2, CD3D, CD59, CD69, CD74, CD99, CDC42BPA, CDC42EP4, CDK2, CDK2AP2, CDK5RAP3, CDKN1A, CDKN2D, CEBPA, CEBPB, CEBPZ, CENPE, CENPL, CEP15, CERS2, CFAP20, CHCHD2, CHI3L1, CHMP1B, CHST2, CHST9, CIAO2B, CIART, CIRBP, CISD1, CITED2, CKS2, CLCA2, CLCA4, CLSTN1, CLTB, CNBP, CNN3, CNOT12, COMT, COPS9, CORO1B, COX6B1, COX6C, COX7A2, COX7A2L, COX7B, COX7C, COXFA4L2, CREB5, CRIP2, CSNK2B, CSRNP1, CSTA, CTDSP1, CTNNBIP1, CTSF, CXXC1, CYBRD1, CYC1, CYP27A1, CYTH2, DAP, DAPL1, DBF4, DBI, DCN, DCXR, DDAH2, DDIT4, DDOST, DDR1, DDX24, DDX46, DEDD2, DEK, DENND2C, DHCR7, DHRS4L2, DIO2, DIPK2A, DKK3, DMKN, DNAJB2, DNAJB9, DPP7, DUSP1, DUSP10, DUSP5, DYNC1LI1, DYNC2I2, DYNLL1, ECH1, ECM1, EDN2, EDN3, EEF1A1, EEF2, EFEMP1, EFNA1, EFNA3, EFNA5, EGR2, EGR3, EHD1, EIF1, EIF3D, EIF3H, EIF3J, EIF3L, EIF3M, EIF4A2, EIF4B, EIF4H, EIF5B, ELOB, ELOVL5, ELP5, EMC10, EML3, EMP1, EPCAM, EPS8L2, EPSTI1, ERBB2, ERGIC3, ERRFI1, ETV5, EVA1C, EWSR1, EZR, F2R, F2RL1, FABP5, FAU, FBL, FBLN1, FBXO17, FBXO32, FBXO33, FBXO5, FBXO7, FGFR1, FGFR3, FHL1, FKBP5, FKBP9, FLRT3, FN3KRP, FOSB, FOXO3, FRAT2, FRZB, FSCN1, FTH1, FUS, FXYD6, GADD45A, GADD45B, GADD45G, GAPDH, GAS6, GATA3, GBP1, GCHFR, GCNT2, GFOD1, GGA2, GGCT, GLA, GLUL, GMNN, GMPR, GMPR2, GNAI1, GNAL, GNB2, GPAA1, GPC1, GPNMB, GPR15LG, GPSM2, GRB7, GRHPR, GRN, GSN, GSTM4, GUK1, GZMA, GZMB, H1-0, H1-10, H2AC6, H2AX, H2AZ1, H3-3A, H3-3B, HADHA, HADHB, HAPSTR1, HCST, HDAC1, HDAC3, HDAC5, HERPUD1, HES1, HEXIM1, HEY1, HIC2, HIF1A, HLA-A, HLA-B, HLA-C, HLA-DMB, HLA-DRA, HLA-DRB1, HLA-DRB5, HMCES, HMG20B, HMGA1, HMGB1, HMGB2, HNRNPA0, HNRNPA1, HNRNPA1L2, HNRNPA2B1, HNRNPD, HNRNPH2, HNRNPH3, HNRNPK, HOXA7, HOXA9, HSD17B11, HSP90AA1, HSP90AB1, HSPA1A, HSPA1B, HSPA2, HSPB1, HSPB8, ID1, ID2, ID3, ID4, IDI1, IDS, IER2, IER5, IFFO2, IFI16, IFI27, IFI44, IFI44L, IFI6, IFITM2, IFITM3, IFNGR1, IFRD1, IGBP1, IGFBP4, IL17RE, IL18, IL20RA, ING1, ING2, INSR, INTS6, IP6K2, IRF1, IRF3, IRX3, ITGB2, ITPRID2, IVNS1ABP, JADE1, JAML, JUNB, KCNK7, KCTD1, KDELR1, KDELR2, KDM6B, KHDRBS1, KIF16B, KLC3, KLF10, KLF11, KLF13, KLF4, KLF5, KLF6, KLF9, KMT2E, KPNA2, KRT10, KRT15, KRT16, KRT17, KRT19, KRT2, KRT31, KRT5, KRT6A, KRT6B, KRT8, KRT80, KRTDAP, LAMA3, LAMB3, LAMB4, LAMP1, LASP1, LBH, LDLR, LGALS3, LGALS3BP, LGALS7B, LHX2, LMNA, LMO1, LONRF1, LPAR6, LRATD1, LRATD2, LRIF1, LRP10, LRRC1, LRRC47, LSP1, LTBP4, LY6D, LY6G6C, LYPD3, MACROH2A2, MAFB, MAFF, MAGED2, MAGEF1, MAOA, MAP1LC3B, MAP7D1, MARCKS, MARCKSL1, MAZ, MBOAT2, MCL1, MDH2, MED30, MEIS2, MEPCE, METAP2, MFSD2A, MID1IP1, MIDEAS, MLANA, MLF1, MOB2, MORF4L2, MOSPD1, MPC1, MPHOSPH8, MRFAP1, MRPL20, MRPL23, MRPS21, MRPS31, MSL1, MT-CO1, MT-CO3, MT-CYB, MT-ND3, MT-ND4L, MT1E, MT1G, MT1M, MT1X, MT2A, MTCH1, MTHFD1, MX1, MXI1, MYADM, MYC, MYLIP, MYNN, MYO1C, NBL1, NBPF14, NBPF19, NCOR2, NDEL1, NDFIP2, NDRG2, NDUFA1, NDUFB1, NDUFB4, NDUFC1, NDUFS5, NECTIN2, NEDD9, NEIL2, NEK2, NET1, NEU1, NFIC, NFIX, NFKBIA, NLRP1, NME1, NME4, NMT1, NOP53, NOTCH3, NPM1, NR4A2, NSG1, NUAK1, NUB1, NUCB1, NUCLEOLIN, NUDT4, NXF1, OAZ1, OAZ2, OGFRL1, OLFM2, OS9, OTUD1, OVOL1, P3H2, P4HA2, P4HB, PA2G4, PABPC1, PABPN1, PACSIN2, PARP14, PARP9, PARVA, PCBP2, PCDH7, PCF11, PCMTD1, PCNP, PDCD6, PDK4, PDLIM4, PDPK1, PER1, PER2, PERP, PET100, PFDN5, PFKM, PFN1, PGRMC1, PGRMC2, PHF13, PHGDH, PHYHIP, PI3, PIGP, PIK3R1, PIM1, PIM2, PIM3, PIN1, PIP4P2, PKP1, PKP3, PLAAT4, PLIN2, PLIN3, PLLP, PLOD3, PLP2, PLPP1, PLSCR1, PLTP, PMVK, PNPLA2, PNPLA8, PNRC1, PNRC2, POLR2L, POSTN, PPDPF, PPIA, PPP1R10, PPP1R14C, PPP1R15A, PPTC7, PRCC, PRDX5, PRELP, PRKAR2A, PRR7, PRSS8, PSAP, PSMA4, PSMB1, PSMB4, PSMB8, PSMB9, PSME1, PSME2, PSME4, PSMG2, PTBP1, PTGDS, PTHLH, PTMA, PTMS, PTN, PTOV1, PTP4A1, PTPN6, PTPRC, PTRHD1, PUM3, PYGB, RAB11B, RAB18, RAB34, RAB7A, RAC3, RACK1, RAD23A, RAD23B, RAF1, RALBP1, RAMAC, RBBP6, RBBP8, RBM39, RBM8A, RERG, RETREG2, RGCC, RGMB, RGS10, RGS16, RGS2, RHBDD2, RHCG, RHOB, RING1, RIPK4, RMP64, RNF114, RNF139, RNF187, RNF24, RNF5, RNH1, RNMT, RNPEP, ROMO1, RPL12, RPL13, RPL14, RPL15, RPL17, RPL22, RPL23, RPL26, RPL27, RPL28, RPL3, RPL31, RPL32, RPL34, RPL35, RPL35A, RPL36, RPL36A, RPL37, RPL37A, RPL38, RPL39, RPL4, RPL41, RPL7, RPL7A, RPL8, RPL9, RPLP1, RPLP2, RPN1, RPP25, RPS11, RPS12, RPS15, RPS16, RPS17, RPS18, RPS19, RPS2, RPS20, RPS21, RPS23, RPS24, RPS25, RPS26, RPS27, RPS28, RPS29, RPS3, RPS3A, RPS4X, RPS6, RPS8, RPS9, RRP1, RSL1D1, RSRC2, RSRP1, RTN3, RTN4, RUNX1, RUNX3, S100A11, S100A14, S100A2, S100A6, S100A7, S100A8, S100A9, SACK1C, SAFB, SAMSN1, SAP18, SARAF, SBDS, SCML1, SCPEP1, SDC1, SDC2, SDE2, SEC62, SELENOM, SELENOP, SEPTIN9, SERPINB2, SERPINB3, SERPINB4, SERPINB7, SERPINH1, SERTAD3, SESN1, SF1, SF3B4, SFT2D2, SGCE, SGK1, SH2D3A, SH3GLB2, SH3YL1, SIAH2, SLA, SLC1A5, SLC25A25, SLC25A26, SLC25A33, SLC25A39, SLC25A6, SLC35B2, SLC40A1, SLC44A1, SLIRP, SMARCA1, SMCO4, SMDT1, SNAI2, SNRNP25, SNRPD2, SNRPE, SNRPF, SNRPG, SNX1, SNX3, SOCS1, SOCS3, SON, SOWAHC, SOX4, SPATC1L, SPEN, SPINT1, SPINT2, SPON2, SPPL3, SPRED1, SPRR2A, SPRR2D, SPRR2E, SPRY1, SPTBN2, SPTSSA, SQLE, SREK1, SRGN, SRP14, SRSF1, SRSF2, SRSF5, SSBP3, SSR3, STAT1, STAU1, STEAP4, STK25, STMN1, STMN3, STUB1, STXBP6, SUMO3, SUN2, SWAP70, SYNE2, SYTL1, TACC1, TADA3, TAGLN, TAGLN2, TAP2, TBC1D4, TBCC, TDG, TENT5A, TENT5B, TENT5C, TERF2IP, TEX264, TFAM, TFAP2C, TFB2M, TGIF1, THOC1, THUMPD1, TIAM1, TIMM8B, TIMP1, TINAGL1, TINF2, TIPARP, TLE1, TLE3, TLE5, TM7SF3, TMA7, TMBIM6, TMED2, TMEM106C, TMEM128, TMEM204, TMEM258, TMEM43, TMEM50A, TMEM59, TMEM68, TNFSF10, TNS4, TOB1, TOB2, TOMM20, TPT1, TPX2, TRA2A, TRAPPC3, TRIB1, TRIM29, TRIP10, TRIR, TSC22D1, TSC22D3, TSC22D4, TSPAN4, TSSC4, TTC1, TUBB2A, TUFM, TXNDC17, TXNIP, TYMP, U2AF1, UBA1, UBA52, UBAC2, UBC, UBE2D1, UBE2S, UBL3, UBL5, UNC45A, UPF2, UQCR10, UQCR11, UQCRC1, UQCRQ, USF2, USP16, VAMP2, VASP, VCF1, VCPKMT, VIM, VMA22, VPS37B, VPS4B, WBP4, WDR13, WIF1, WIPI2, YIPF2, YPEL3, ZBTB16, ZBTB7B, ZC3H15, ZFAND5, ZFP36, ZFP36L2, ZFTRAF1, ZNF165, ZNF296, ZNF33A, ZNF503, ZNF57, ZNF791, ZNF800, ZRANB2

Column: NIHMS1516330-supplement-8.xlsx-TvP_-_follicular-Unnamed_0
Caption: anatomic sites, utilizing differential gene expression analysis (Figure 5; Experimental Procedures; Tables S5 and **S6**)
Genes (2137): A2ML1, AAK1, AATF, ABCF1, ABHD14B, ABHD17A, ABHD17B, ABI1, ABI3, ABI3BP, ABRACL, ACAA2, ACADVL, ACOT13, ACOT7, ACTB, ACTG1, ACTR1B, ADAM15, ADAMTS1, ADIPOR1, ADIRF, ADM, ADRB2, AEBP2, AGR3, AHCY, AHDC1, AHNAK, AHNAK2, AIDA, AIG1, AIMP1, AJUBA, AK4, AKAP1, AKAP12, AKAP17A, AKR1B10, AKR1C2, AKR1C3, ALAD, ALAS1, ALDH1A1, ALDH3A2, ALDH3B2, ALDH7A1, ALKBH5, ALOX15B, ALOX5, ALOX5AP, AMD1, AMZ2, ANAPC11, ANAPC13, ANAPC16, ANAPC7, ANG, ANGPTL2, ANGPTL4, ANKH, ANKHD1, ANKRD12, ANKRD22, ANO1, ANP32B, ANP32E, ANXA1, ANXA11, ANXA4, ANXA5, ANXA7, ANXA8, AOPEP, AP1G1, AP2B1, AP2S1, AP3S1, APCDD1, APEX1, APH1A, APIP, APMAP, APOBEC3A, APOC1, APOD, APOE, APOL6, APP, APRT, AQP3, AR, ARB2A, ARC, ARF1, ARF5, ARF6, ARFGAP2, ARGLU1, ARHGAP12, ARHGAP30, ARHGDIA, ARHGDIB, ARHGEF12, ARHGEF26, ARID4A, ARID5B, ARL4A, ARL4C, ARL4D, ARL6IP1, ARL6IP4, ARL6IP6, ARL8B, ARPC1B, ARPC2, ARPC3, ARPP19, ARRDC3, ARRDC4, ASPN, ASS1, ATF1, ATF3, ATF4, ATF7IP, ATG101, ATG14, ATG16L2, ATG2A, ATOX1, ATP1A1, ATP1B1, ATP5F1B, ATP5F1C, ATP5F1E, ATP5IF1, ATP5MC3, ATP5ME, ATP5MF, ATP5MG, ATP5MJ, ATP5MK, ATP5PB, ATP5PD, ATP5PF, ATP6V0A1, ATP6V1G1, AVPI1, B3GAT3, B3GNT5, BACE2, BAD, BAG1, BAG3, BAG6, BAIAP2, BARX2, BASP1, BAX, BBC3, BCAM, BCHE, BCL11A, BCL2, BCL3, BCL6, BCL7A, BCL7B, BDH2, BEX2, BEX3, BHLHE41, BIRC3, BLCAP, BLOC1S2, BLOC1S6, BMAL1, BMP2, BMP4, BNC2, BOD1, BOLA3, BORCS6, BRD2, BRD7, BRD8, BRI3, BST2, BTG1, BZW1, C11orf96, C12orf57, C14orf119, C15orf61, C19orf33, C19orf53, C1QB, C1QTNF12, C1orf21, C1orf52, C21orf58, C4orf46, C5orf15, C5orf24, C5orf46, C6orf132, C8orf33, C8orf82, CA12, CA2, CAB39, CACNB4, CALD1, CALM1, CALM2, CALML3, CALML5, CAND1, CAPG, CAPN1, CAPN2, CAPN7, CAPNS2, CAPZA1, CARD16, CARD19, CARS1, CASP14, CAT, CAV1, CAV2, CAVIN1, CAVIN3, CBR1, CBX3, CBX4, CBX6, CCDC12, CCDC14, CCDC167, CCDC174, CCDC186, CCDC25, CCDC3, CCDC34, CCDC43, CCDC85B, CCL19, CCL20, CCL27, CCL3, CCL4, CCM2, CCN1, CCN2, CCND1, CCND2, CCND3, CCNI, CCNL1, CCP110, CCT2, CCT5, CCZ1, CD14, CD2, CD24, CD36, CD37, CD3D, CD40, CD53, CD59, CD74, CD99, CDA, CDC42EP3, CDC42EP4, CDCA7, CDCP1, CDIPT, CDK1, CDK19, CDK2, CDK2AP2, CDKN1A, CDKN1B, CDKN2AIP, CDKN2B, CDKN2D, CDKN3, CDT1, CDV3, CEBPA, CEBPB, CEBPD, CEBPZ, CENPP, CEP15, CEP350, CERS2, CERS4, CETN2, CFAP20, CFAP251, CFAP298, CFAP36, CFAP45, CGAS, CHAF1A, CHCHD1, CHCHD5, CHD7, CHEK1, CHI3L1, CHL1, CHMP1B, CHMP2A, CHMP3, CHORDC1, CHP2, CHPT1, CHST12, CHST2, CHST9, CHTF8, CIART, CILK1, CIRBP, CIRSR, CITED2, CKAP2, CKB, CKMT1B, CKS2, CLCA2, CLCA4, CLDN1, CLDN7, CLEC2B, CLEC3A, CLEC7A, CLIC1, CLN8, CLP1, CLSTN1, CLTB, CMSS1, CMTM6, CMTR2, CNBP, CNFN, CNN3, CNOT1, CNP, COBL, COIL, COL17A1, COL6A2, COMMD9, COPA, COPS9, COPZ2, COQ10B, CORO1A, CORO1B, CORO1C, COX11, COX17, COX20, COX4I1, COX5B, COX6A1, COX6B1, COX6C, COX7A2, COX7B, COX7C, COX8A, COXFA4, COXFA4L2, CPEB4, CPNE1, CPVL, CRABP1, CRABP2, CREB5, CREBRF, CREG1, CRIP1, CRIP2, CRIPT, CRK, CROT, CRY1, CRYAB, CSKMT, CSNK1A1, CSRNP1, CST7, CSTA, CSTB, CTDSP1, CTDSPL, CTNNBIP1, CTSB, CTSC, CTSF, CTSK, CUX1, CWC15, CXCL16, CXCL8, CXCR4, CXXC1, CYB561, CYB5R1, CYB5R3, CYBA, CYBRD1, CYCS, CYP27A1, CYP4F12, CYSTM1, CYTH2, DAP, DAPL1, DAPP1, DARS1, DBI, DBP, DCK, DCN, DCTPP1, DCUN1D1, DCUN1D5, DDAH2, DDIT3, DDIT4, DDR1, DDX1, DDX10, DDX18, DDX21, DDX24, DDX27, DDX3Y, DDX46, DDX5, DDX52, DDX54, DDX60, DEDD2, DEF8, DEFB1, DEFB4A, DEGS1, DENND2B, DENR, DERA, DFFA, DGCR2, DGCR6L, DHPS, DHRS4, DHX29, DHX36, DIO2, DIPK2A, DKC1, DKK3, DLK2, DLL1, DMAC1, DMKN, DNAJA4, DNAJB1, DNAJB2, DNAJB4, DNAJB9, DNAJC15, DNAJC19, DNAJC2, DNAJC4, DNAJC7, DNASE1L3, DNM1L, DNPEP, DOK4, DPCD, DPM3, DPP7, DPY30, DPYSL2, DSC2, DSE, DST, DSTN, DUOXA1, DUSP1, DUSP14, DUSP4, DUSP5, DUSP6, DUT, DVL2, DYNC1I2, DYNC1LI1, DYNLL2, DYNLT1, DYNLT3, EBNA1BP2, EBP, EBPL, ECHDC1, ECM1, EDN1, EDN2, EEF1A1, EEF1AKMT2, EEF1B2, EEF1D, EEF2, EEF2K, EFEMP1, EFNA1, EFNA3, EFNB1, EGLN3, EGR2, EHBP1, EHD1, EHF, EI24, EIF1, EIF1AY, EIF2A, EIF2AK2, EIF2D, EIF2S2, EIF2S3, EIF3A, EIF3D, EIF3E, EIF3F, EIF3H, EIF3J, EIF3L, EIF3M, EIF4A1, EIF4A2, EIF4A3, EIF4B, EIF4E, EIF4EBP1, EIF4H, EIF5A, EIF5B, EIF6, ELF1, ELL, ELOB, ELOC, EMC10, EMC3, EMG1, EML3, EMP1, EMP2, EMP3, ENO1, ENOSF1, ENTPD1, ENY2, EPAS1, EPB41L2, EPHA4, EPHB6, EPHX3, EPOP, EPPK1, EPS8L2, EPSTI1, ERCC1, ERGIC2, ERICH1, ERP29, ERRFI1, ESCO1, ESCO2, ESD, ETFB, ETS2, ETV5, EVA1C, EXOC1, EXPH5, EZR, F3, FABP5, FABP7, FAF2, FAM107B, FAM133B, FAM174A, FAM25A, FAM50A, FASN, FASTK, FBL, FBLN1, FBXL15, FBXL3, FBXO2, FBXO21, FBXO25, FBXO32, FBXO7, FBXW5, FBXW7, FCER1G, FDPS, FGFR1OP2, FGFR2, FGFR3, FHL1, FHL2, FILIP1L, FJX1, FKBP3, FKBP5, FKBP8, FKBP9, FKBPL, FLNA, FLRT3, FN3KRP, FOS, FOSB, FOSL1, FOXO3, FRAT2, FRMD4A, FSAF1, FSCN1, FST, FTH1, FTL, FUBP1, FUS, FXYD3, FXYD5, FXYD6, FYB1, FYN, G2E3, GABARAPL1, GADD45A, GADD45B, GADD45G, GALNT6, GAMT, GAPDH, GAS1, GAS2L1, GAS6, GATA3, GATM, GBP1, GBP6, GCHFR, GDE1, GEM, GET3, GFOD1, GGCT, GGH, GGNBP2, GHITM, GID8, GIPC1, GJA1, GJB2, GJB3, GJB6, GLRX, GLS, GLUD1, GLUL, GM2A, GMDS, GMFG, GMNN, GMPR, GNAI2, GNAL, GNB2, GNB4, GNG11, GOLGA4, GOT2, GPC1, GPM6B, GPNMB, GPR15LG, GPR87, GPRC5C, GPSM2, GPT2, GPX1, GPX3, GPX4, GRHL1, GRN, GRTP1, GSDMC, GSKIP, GSN, GSTA4, GSTP1, GSTZ1, GTF3C6, GTPBP4, GTPBP6, GTSE1, GUK1, GULP1, GYG1, GZMA, GZMB, H1-0, H1-10, H1-5, H2AC6, H2AJ, H2AX, H2AZ1, H2BC11, H2BC15, H3-3A, H3-3B, H4C3, HACD2, HADHA, HAGH, HAUS1, HCFC1R1, HCLS1, HDAC2, HDAC3, HDAC5, HDHD5, HEBP1, HELLS, HERC6, HERPUD1, HES1, HES4, HEXB, HEXIM1, HEY1, HIBADH, HIF1A, HIGD2A, HILPDA, HINT1, HIPK2, HIRIP3, HLA-A, HLA-B, HLA-DMA, HLA-DQB1, HLA-DRA, HLA-DRB1, HLA-DRB5, HMG20B, HMGA1, HMGB1, HMGB2, HMGB3, HMGCR, HMGCS1, HMGN5, HMGXB3, HNMT, HNRNPA0, HNRNPA1, HNRNPA1L2, HNRNPAB, HNRNPDL, HNRNPF, HNRNPH1, HNRNPH3, HNRNPU, HNRNPUL1, HOPX, HOXA5, HOXA7, HOXA9, HPCAL1, HRH1, HRH2, HSBP1, HSD17B1, HSD17B10, HSD17B2, HSD17B8, HSF1, HSP90AA1, HSP90AB1, HSP90B1, HSPA1A, HSPA1B, HSPA2, HSPA4L, HSPA6, HSPB8, HSPD1, HSPE1, HSPH1, HTATSF1, HYCC1, HYCC2, HYI, ID1, ID2, ID3, ID4, IDH1, IER2, IER3IP1, IER5, IFI16, IFI27, IFI27L2, IFI44, IFI44L, IFI6, IFIT1, IFIT3, IFITM2, IFITM3, IFNGR1, IFRD1, IFT25, IGFBP3, IGFBP4, IGFL1, IGSF8, IK, IL11RA, IL17RC, IL1R2, IL20RA, IL20RB, IL34, IL36G, ILF2, ILK, ILRUN, IMMP1L, IMP3, IMPA2, ING1, ING2, INSR, INTS13, INTS6, IP6K2, IPMK, IRF1, IRF2BPL, IRF9, IRS2, IRX3, IRX4, ISCU, ISG15, ISOC1, IST1, ITGA3, ITGA6, ITGB1BP1, ITM2B, ITPRIP, IVNS1ABP, JADE1, JAG1, JAG2, JAML, JMJD6, JPT1, JTB, JUN, JUNB, JUND, KAT5, KCMF1, KCTD1, KDELR2, KDM5B, KDM6B, KDSR, KEAP1, KHDRBS1, KHSRP, KIF20B, KIF2A, KIFAP3, KIZ, KLC1, KLC3, KLF10, KLF11, KLF13, KLF4, KLF5, KLF6, KLF9, KLHDC3, KLHL21, KLK1, KMT2E, KNOP1, KPLCE, KPNA1, KREMEN2, KRT1, KRT10, KRT14, KRT15, KRT16, KRT17, KRT18, KRT23, KRT31, KRT5, KRT6A, KRT6B, KRT77, KRT79, KRT8, KRT80, KRT9, KRTDAP, KTN1, KYNU, LACTB, LAMA3, LAMA5, LAMB3, LAMB4, LAMP1, LAMTOR1, LAMTOR4, LAMTOR5, LAPTM5, LARGE2, LARS1, LASP1, LBR, LCN2, LCP1, LDAF1, LDHB, LDLR, LEPROT, LEPROTL1, LETMD1, LGALS3, LGALS3BP, LGALS7B, LGI3, LGMN, LGR4, LIMA1, LMAN2, LMNA, LMO1, LMO4, LONRF1, LPAR6, LRATD2, LRIF1, LRIG3, LRPAP1, LRRC1, LRRC8A, LRRN4CL, LSM2, LSM5, LSM7, LSM8, LSP1, LSR, LSS, LTAP1, LTB, LTBP3, LTBP4, LTV1, LUC7L3, LURAP1L, LY6D, LY6G6C, LYPD3, LYPD6B, LYRM4, LYZ, LZTS1, MACROD1, MACROH2A2, MAD2L1, MAF1, MAFF, MAFG, MAL2, MALT1, MAN1A2, MAOA, MAP1LC3B, MAP2K2, MAP2K3, MAP2K7, MAP3K1, MAP3K13, MAP3K8, MAP4K4, MAPK6, MAPRE1, MARCKS, MARK2, MAST4, MATN2, MAX, MAZ, MBIP, MBOAT2, MCL1, MCM7, MCUB, MDK, MED13, MED26, MED30, MEF2A, MEGF9, METAP2, METRNL, METTL8, MFSD2A, MGAT1, MGLL, MGP, MGST1, MIB2, MICOS10, MICOS13, MICU2, MID1IP1, MIDEAS, MIDN, MIMS2, MINDY2, MIPEP, MKNK2, MKRN1, MLANA, MLF1, MLF2, MLLT10, MLXIP, MMP24OS, MMP28, MNAT1, MOB2, MORN2, MOXD1, MPZL2, MRFAP1, MRPL15, MRPL19, MRPL20, MRPL21, MRPL23, MRPL27, MRPL33, MRPL36, MRPL39, MRPL41, MRPL42, MRPL47, MRPL52, MRPL55, MRPS10, MRPS11, MRPS15, MRPS16, MRPS18C, MRPS21, MRPS25, MRPS26, MRPS27, MRPS5, MS4A6A, MSH6, MSL3, MSMO1, MSRB1, MT-ATP6, MT-CO1, MT-CO3, MT-ND2, MT-ND3, MT-ND4, MT-ND4L, MT-ND6, MT1E, MT1G, MT1X, MT2A, MT4, MTCH1, MTCH2, MTHFD2L, MTIF2, MTLN, MTPN, MTRFR, MTSS1, MTX2, MUCL1, MVB12A, MX1, MX2, MXD1, MXI1, MXRA5, MYADM, MYC, MYCL, MYH14, MYL6, MYL6B, MYLIP, MYO1B, MYO5A, MYO9A, MZT2A, N4BP1, N4BP2L1, NAA38, NACA, NAMPT, NAP1L1, NARS1, NBEAL1, NBL1, NCAPH2, NCBP2, NCKAP1, NCOA4, NCOA7, NCOR1, NDC80, NDEL1, NDFIP2, NDN, NDUFA1, NDUFA2, NDUFA3, NDUFA6, NDUFA9, NDUFAB1, NDUFAF2, NDUFAF8, NDUFB1, NDUFB10, NDUFB11, NDUFB2, NDUFB3, NDUFB4, NDUFB8, NDUFB9, NDUFC1, NDUFC2, NDUFS5, NDUFS6, NDUFS8, NDUFV2, NDUFV3, NEBL, NECTIN2, NEDD8, NEDD9, NEK2, NENF, NEU1, NFATC3, NFIB, NFIC, NFIX, NFKBIA, NFKBID, NFKBIE, NFKBIZ, NGDN, NHSL3, NICOL1, NIFK, NINJ1, NIPAL4, NME1, NME3, NMT1, NNAT, NOA1, NOB1, NOLC1, NOP2, NOP53, NPDC1, NPIPB5, NPM1, NPM3, NPR3, NR1D1, NR4A1, NR4A2, NR4A3, NRBF2, NREP, NSD3, NSRP1, NSUN2, NSUN6, NTPCR, NTRK2, NUAK1, NUBP1, NUCB1, NUCLEOLIN, NUDT1, NUDT14, NUDT2, NUDT4, NUDT5, NUF2, NUP160, NUPR1, NXF1, NXT1, OAS1, OAS3, OAZ1, OAZ2, OCIAD2, ODC1, ODF2L, OGFR, OLA1, OLFM2, ORAI1, ORAI3, ORMDL3, OS9, OSER1, OST4, OVOL1, OXCT1, P3H2, P4HA2, P4HB, PA2G4, PABPC1, PACSIN2, PACSIN3, PAIP2, PAK1, PAK6, PALLD, PALMD, PAMR1, PAQR4, PARP14, PARP9, PATJ, PBDC1, PBK, PCDH7, PCF11, PCMTD1, PCMTD2, PCSK7, PDCD11, PDCD5, PDE4C, PDE4DIP, PDGFC, PDK4, PDLIM1, PDLIM2, PDPK1, PDPN, PDZK1IP1, PEBP1, PER1, PER2, PERP, PET100, PEX13, PFDN1, PFDN2, PFDN4, PFDN5, PFKL, PFN1, PFN2, PGAM1, PGAP2, PGF, PGK1, PGM1, PGRMC1, PGRMC2, PHACTR1, PHACTR4, PHB1, PHB2, PHF13, PHF23, PHF3, PHLDA2, PHPT1, PHYHD1, PHYHIP, PI3, PIAS1, PIGT, PIK3R1, PIM2, PIM3, PIN1, PIN4, PITHD1, PKP3, PLAT, PLAUR, PLCG2, PLEC, PLEKHF1, PLEKHH3, PLLP, PLOD3, PLP1, PLP2, PLS3, PLSCR1, PNISR, PNKP, PNLIPRP3, PNPLA2, PNPLA4, PNRC1, POLE3, POLR1D, POLR2F, POLR2G, POLR2I, POLR2J, POLR2J3, POLR2L, POLR3GL, POMP, PON2, POP7, POSTN, POU2F2, POU2F3, POU3F1, PPDPF, PPFIBP1, PPIA, PPIC, PPIF, PPIH, PPM1D, PPP1CB, PPP1R10, PPP1R11, PPP1R13L, PPP1R14C, PPP1R15A, PPP1R16A, PPP1R35, PPP2CA, PPP2R2A, PPP4R2, PPTC7, PQBP1, PRCC, PRDM1, PRDX1, PRDX5, PRKD2, PRKDC, PRNP, PRP4K, PRPF40A, PRPF6, PRR14, PRR7, PRRC2C, PRRG2, PRRG4, PRSS22, PRSS3, PSAP, PSMA1, PSMA3, PSMA4, PSMA7, PSMB1, PSMB3, PSMB6, PSMB7, PSMD1, PSMD12, PSMD6, PSMD7, PSMD9, PSME1, PSME2, PSMG2, PSMG4, PTCD3, PTGER4, PTGR1, PTMA, PTMS, PTN, PTOV1, PTP4A1, PTPN14, PTPRA, PTPRC, PTPRE, PTRHD1, PTTG1, PTTG1IP, PUM3, PWP1, PYCARD, RAB13, RAB30, RAB31, RAB32, RAB34, RAB3D, RAB40B, RAB4A, RAB5C, RABGAP1, RACK1, RAD23A, RAD23B, RAI14, RALGPS2, RALY, RAMAC, RAMP1, RAN, RAP1B, RARG, RARS1, RASD1, RASIP1, RASSF9, RBM14, RBM25, RBM39, RBM4, RBX1, RDH11, RELB, RER1, REST, RETREG1, RETREG2, REXO2, REXO4, RFC4, RFK, RGCC, RGL2, RGMB, RGS16, RGS2, RHCG, RHOB, RHOC, RIC8A, RIF1, RIGI, RILPL2, RIN1, RIN2, RING1, RIOK1, RIPK4, RLF, RNASEH2C, RNASET2, RND3, RNF114, RNF126, RNF138, RNF139, RNF144B, RNF145, RNF152, RNF167, RNF187, RNF19A, RNF20, RNF24, RNF39, RNF5, RNF7, RNMT, RNPS1, ROBO1, ROMO1, ROPN1, RPA2, RPA3, RPAIN, RPF2, RPL10, RPL10A, RPL13, RPL13A, RPL14, RPL15, RPL17, RPL18, RPL21, RPL22, RPL22L1, RPL23, RPL23A, RPL24, RPL27, RPL28, RPL29, RPL3, RPL30, RPL31, RPL32, RPL34, RPL35, RPL35A, RPL36, RPL36A, RPL36AL, RPL37, RPL37A, RPL38, RPL39, RPL4, RPL41, RPL5, RPL6, RPL7, RPL7A, RPL7L1, RPL8, RPL9, RPLP0, RPLP1, RPLP2, RPS11, RPS13, RPS15, RPS15A, RPS16, RPS17, RPS19, RPS2, RPS21, RPS24, RPS26, RPS27, RPS27A, RPS28, RPS29, RPS3, RPS3A, RPS4X, RPS4Y1, RPS5, RPS6, RPS6KA5, RPS7, RPS9, RPSA, RRAS, RRP15, RRS1, RSL1D1, RSRC2, RSRP1, RTF1, RTN3, RTN4, RTRAF, RWDD1, S100A1, S100A11, S100A13, S100A16, S100A2, S100A6, S100A7, S100A7A, S100A8, S100A9, SAA1, SACK1A, SACK1B, SACK1H, SAMD9L, SAMHD1, SAMSN1, SAP18, SARAF, SART1, SAV1, SBDS, SBNO1, SBSN, SC5D, SCAMP2, SCAMP4, SCD, SCEL, SDC1, SDC4, SDCBP2, SDF4, SDHC, SEC61B, SEC61G, SEC62, SELENOH, SELENOM, SELENOS, SELENOW, SEMA4A, SEMA5A, SEPTIN1, SEPTIN10, SEPTIN11, SEPTIN7, SERBP1, SERF2, SERP1, SERPINA12, SERPINB1, SERPINB13, SERPINB2, SERPINB3, SERPINB4, SERPINB7, SERPINH1, SERTAD1, SERTAD2, SERTAD3, SF3A2, SF3B4, SFT2D2, SGK1, SH3D19, SH3GLB1, SH3GLB2, SH3YL1, SHARPIN, SHMT2, SHOC2, SIAH2, SIGMAR1, SIN3A, SIRT2, SIRT7, SIVA1, SKA2, SKP1, SLBP, SLC1A5, SLC25A25, SLC25A33, SLC25A5, SLC29A1, SLC2A1, SLC2A4RG, SLC31A1, SLC31A2, SLC35B2, SLC38A2, SLC39A1, SLC3A2, SLC45A2, SLC4A7, SLC6A15, SLC71A1, SLC75A1, SLCO3A1, SLCO4A1, SLIRP, SLMAP, SMAD1, SMARCC2, SMARCD1, SMC2, SMC5, SMCO4, SMDT1, SMIM3, SMIM30, SMOC2, SMPDL3A, SMURF2, SNAI1, SNAI2, SNAPC2, SNAPIN, SNCA, SND1, SNRNP27, SNRNP40, SNRNP70, SNRPB2, SNRPD1, SNRPE, SNRPF, SNRPG, SNRPN, SNU13, SNUPN, SNX1, SNX17, SNX21, SNX3, SNX6, SOAT1, SOCS3, SOD2, SOD3, SON, SORD, SOWAHC, SOX15, SOX4, SOX7, SOX9, SPAG16, SPAG9, SPARCL1, SPECC1, SPEN, SPI1, SPINK5, SPINT1, SPRR1B, SPRR2A, SPRR2D, SPRR2E, SPRY1, SPRYD7, SPSB1, SPSB3, SPTBN1, SPTSSB, SQLE, SREBF1, SREK1, SREK1IP1, SRGN, SRP14, SRP68, SRPK1, SRPK2, SRRT, SRSF10, SRSF11, SRSF2, SRSF5, SRSF8, SSBP1, SSBP2, SSR3, SSR4, ST3GAL5, ST6GALNAC2, STAG2, STAMBP, STAT1, STAT3, STING1, STK25, STK38L, STMN3, STMP1, STRN3, STUB1, STX11, STX5, STXBP6, SUB1, SULF2, SUPT16H, SYNE2, SYNGR1, SYNGR2, SYNPO2, SYPL1, SYT8, SYTL1, TACSTD2, TAF11, TAF12, TAF15, TAF4B, TAF7, TANK, TAPBP, TARS1, TBC1D10A, TBC1D16, TBCA, TBCC, TC2N, TCEAL4, TCEAL8, TCEAL9, TCERG1, TCF25, TCF7L2, TCN1, TCTN3, TDG, TECRL, TENM2, TENT5B, TENT5C, TERF2IP, TES, TFAM, TFAP2A, TFAP2C, TFDP2, TFRC, TGFB1, TGFB1I1, TGFBI, TGFBR3, TGIF1, TGM1, TGS1, THAP2, THAP4, THBS2, THOC6, THOC7, THRA, THUMPD1, TIA1, TIMM13, TIMM17B, TIMM44, TIMM8B, TIMP1, TINAGL1, TINCR, TINF2, TIPARP, TIPRL, TJP1, TLCD3A, TLE1, TLE3, TLE5, TLK1, TM2D1, TM4SF1, TM7SF3, TMA16, TMA7, TMBIM6, TMCO1, TMED10, TMED2, TMEM106C, TMEM109, TMEM115, TMEM134, TMEM138, TMEM147, TMEM14A, TMEM14C, TMEM167A, TMEM203, TMEM219, TMEM243, TMEM256, TMEM258, TMEM259, TMEM33, TMEM43, TMEM45A, TMEM59, TMEM87A, TMEM97, TMEM9B, TMSB10, TMUB1, TMX4, TNC, TNF, TNFAIP3, TNFRSF18, TNFRSF19, TNFRSF21, TNFSF10, TNIP3, TNKS2, TNNI2, TNNT1, TNNT3, TNPO1, TNRC6A, TNS4, TOB1, TOB2, TOGARAM1, TOMM40, TOMM5, TOP1, TOP1MT, TP53AIP1, TPD52L1, TPI1, TPM1, TPM2, TPM3, TPM4, TPPP3, TPRKB, TPX2, TRA2A, TRA2B, TRADD, TRAFD1, TRAPPC1, TRAPPC12, TRAPPC4, TRIB1, TRIB2, TRIM13, TRIM22, TRIP10, TRIP12, TRIP6, TRIR, TRPM4, TSC22D1, TSC22D3, TSC22D4, TSEN34, TSLIG2, TSLIG3C, TSPAN4, TSPYL2, TTC1, TTC9C, TTF1, TUBA1B, TUBA1C, TUBB, TUBB2A, TUBB2B, TUBB4B, TUFT1, TUG1, TUSC1, TUSC3, TXN, TXNDC15, TXNDC17, TXNDC9, TXNIP, TYMP, TYSND1, U2AF1, U2SURP, UACA, UAP1, UBA2, UBA52, UBB, UBC, UBE2D1, UBE2D2, UBE2E2, UBE2F, UBE2G1, UBE2H, UBE2J2, UBE2K, UBE2L3, UBE2L6, UBL3, UBL4A, UBL5, UBR4, UBXN1, UBXN4, UBXN6, UCHL3, UCP2, UFC1, UNC50, UPF2, UQCC2, UQCC5, UQCR10, UQCR11, UQCRB, UQCRC1, UQCRFS1, UQCRH, UQCRQ, USF2, USP1, USP53, UTP11, UVRAG, VAMP2, VAMP5, VASP, VAV3, VCP, VDAC1, VDAC3, VIM, VKORC1, VMA22, VMP1, VNN1, VPS35, VPS4B, VPS51, VSIR, WBP2, WDR13, WDR43, WDR70, WEE1, WFDC2, WHAMM, WNT10A, WNT16, WNT2B, WNT4, WNT7B, WRN, WWOX, XAF1, XG, XPC, XPO1, XRCC5, XRN2, YBX1, YBX3, YPEL3, YTHDC1, YTHDC2, YWHAB, YWHAE, YWHAH, YY1, ZBED2, ZBTB11, ZBTB16, ZBTB7A, ZBTB7B, ZC3H12A, ZC3H12C, ZC3H15, ZC3H8, ZC3HAV1, ZCCHC10, ZCCHC7, ZCCHC9, ZDHHC3, ZFAND2A, ZFAND5, ZFP36, ZFP36L1, ZFP36L2, ZFYVE21, ZMAT2, ZNF207, ZNF22, ZNF281, ZNF296, ZNF32, ZNF331, ZNF33A, ZNF431, ZNF503, ZNF518A, ZNF524, ZNF57, ZNF574, ZNF622, ZNF655, ZNF703, ZNF750, ZNF800, ZNF823, ZNG1A, ZNHIT6, ZRANB2, ZSWIM7
